Paper: PMC10772457 (part 2 of 14)
Source: Rummagene, which extracts columns of genes from supplementary tables. Genes are given as human symbols even where the study used another organism, and not in the table's order.

Column: mmc2.xlsx-SAVIdataset_CD8-CD8_1
Genes (522): AAK1, ABCA1, ABCG1, ABHD17A, ABLIM1, ACTB, ACTG1, ADAR, ADD3, ADGRE5, AFF1, AGO2, AHNAK, AKNA, ANAPC16, ANKRD12, ANKRD44, ANXA1, ANXA2, ANXA5, ANXA6, AP2M1, APMAP, APOBEC3G, APOL6, ARHGAP30, ARHGDIB, ARHGEF1, ARID4B, ARID5A, ARPC1B, ARPC2, ARPC3, ARPC4, ARRB2, ARRDC2, ATF7IP2, ATG2A, ATP5IF1, ATP5MK, ATRX, B2M, BACH2, BAX, BAZ1A, BIN1, BIN2, BIRC2, BOD1L1, BSG, BTG2, C12orf75, C1orf56, CALM1, CALR, CAP1, CAPN2, CAPZA2, CAPZB, CAST, CASZ1, CBX4, CCDC57, CCL3, CCL4, CCL5, CCND3, CCNL1, CCR7, CD37, CD3D, CD3E, CD3G, CD52, CD63, CD69, CD74, CD79A, CD8B, CD99, CDC25B, CDC42, CDC42SE1, CDC42SE2, CDV3, CELF2, CFL1, CFLAR, CHD2, CIB1, CISH, CKLF, CLEC2B, CLIC3, CMPK2, CNN2, CNOT1, CNOT6L, CORO1A, COX4I1, CRIP1, CRYBG1, CST7, CTSW, CXCR4, CYBA, CYLD, DAD1, DBI, DDIT4, DDX21, DDX24, DDX3Y, DDX5, DENND4A, DNAJA1, DNAJB1, DNAJB6, DNAJB9, DNAJC15, DSTN, DUSP1, DUSP2, DUT, ECE1, ECH1, EEF1B2, EIF2AK2, EIF2S3, EIF4A1, EIF4A2, EIF5, ELF1, ELL2, ELOB, EMP3, ENO1, EPB41, EPSTI1, ERAP2, ETV3, EVL, EXOSC6, FAM107B, FAM133B, FAM174C, FAM177A1, FAS, FCGR3A, FGFBP2, FKBP8, FLNA, FMNL1, FNBP4, FOS, FTH1, FTL, FURIN, FYB1, GABARAPL1, GADD45A, GAPDH, GBP1, GBP2, GBP4, GBP5, GIMAP4, GIMAP7, GMFG, GNA13, GNAI2, GNAS, GNLY, GOLGA4, GOLGB1, GPBP1, GPR155, GPSM3, GSTK1, GSTP1, GTF3A, GTPBP4, GZMA, GZMB, GZMH, GZMM, H1-10, H3-3B, HAPLN3, HAUS3, HBA1, HBA2, HBB, HBS1L, HCLS1, HCST, HDAC1, HELB, HELZ2, HERC5, HERC6, HERPUD1, HIF1A, HIVEP1, HLA-A, HLA-B, HLA-DPA1, HLA-DPB1, HLA-DRA, HMGB1, HMGB2, HMGN1, HMGN2, HMGN3, HNRNPA2B1, HNRNPDL, HNRNPH3, HOPX, HP1BP3, HSD17B11, HSP90AA1, ICAM3, ID2, IER2, IFI16, IFI27, IFI27L2, IFI44, IFI6, IFIH1, IFIT1, IFIT2, IFIT3, IFITM1, IFITM2, IL2RG, IL32, IL6ST, INO80D, ISG15, ISG20, ITGAL, ITGB1, ITGB2, ITGB7, ITM2B, JCHAIN, JMJD1C, JUNB, JUND, KLF3, KLF6, KLRD1, KLRK1, KRAS, KRR1, KRTCAP2, LAMTOR4, LAP3, LAPTM5, LAT, LCK, LCP1, LGALS1, LIME1, LITAF, LRRFIP1, LRRN3, LSP1, LTA, LY6E, LYAR, LYSMD2, MBP, MEAF6, MGAT4A, MIA3, MIER1, MORC3, MPHOSPH8, MSL3, MT-ATP6, MT-CO2, MT-CO3, MT-CYB, MT-ND1, MT-ND3, MT-ND4, MT-ND4L, MT-ND5, MT2A, MX1, MYC, MYL12A, MYL6, MYO1F, N4BP1, N4BP2L1, NAMPT, NARF, NCOR2, NDUFA3, NDUFB2, NDUFB7, NDUFV2, NEDD9, NFKB1, NFKB2, NFKBIA, NFKBIZ, NINJ1, NKG7, NMI, NUB1, NUCB2, OAS2, OAS3, OASL, OAZ1, OSTF1, OTULINL, P4HB, PARP14, PARP9, PATL2, PAXX, PCGF5, PCSK7, PDCD4, PDE4B, PDIA6, PELI1, PFDN2, PFN1, PGAP1, PHACTR2, PIK3CA, PIM1, PIP4K2A, PKM, PLAAT4, PLSCR1, PMAIP1, PNPT1, POLR3GL, PPA1, PPDPF, PPIB, PPM1K, PPP1CA, PPP1R15A, PRF1, PRKCB, PRPF40A, PRR13, PRRC2C, PSAP, PSMB10, PSMB8, PSMC5, PSME1, PSME2, PTGER4, PTMA, PTPN1, RAB21, RAC2, RALA, RANBP2, RANGAP1, RAPGEF6, RASAL3, RELB, RGS2, RIF1, RIGI, RIPK1, RNASET2, RNF139, RNF149, RNF19A, RNF213, RPL23, RPL28, RPL30, RPL37, RPN2, RPS12, RPS21, RPS27L, RPS4Y1, RPS6KA5, RPS8, RSAD2, RSRC2, RYBP, S100A10, S100A4, S100A6, SAMD3, SAMD9, SAR1A, SAT1, SCP2, SDF4, SELENOW, SELL, SEPTIN9, SERBP1, SERF2, SH3BGRL, SH3BGRL3, SH3KBP1, SHFL, SHISA5, SIPA1L1, SKAP1, SKIL, SKP1, SLC25A3, SLC38A2, SLC75A1, SLC7A5, SLFN5, SMAP2, SMARCA5, SMCHD1, SMU1, SNRPA1, SNX3, SNX9, SOD2, SORL1, SP100, SPATS2L, SPPL2A, SRGN, SRSF10, SRSF11, SSBP4, SSU72, STAG2, STAT1, STK10, STK17A, STK4, STUB1, SUCLG2, SUN2, SYNE2, SYNJ2, TAF4B, TAGLN2, TAP1, TAPBP, TBC1D15, TBCB, THEMIS, TIPRL, TLE5, TMC6, TMEM123, TMEM230, TMEM59, TMSB10, TMSB4X, TNFAIP3, TNFSF10, TNRC6B, TOB1, TOMM20, TP53BP2, TPI1, TPT1, TRANK1, TRIM22, TRIM26, TRIM38, TSC22D3, TSEN54, TSPO, TSPYL2, TSTD1, TXK, TXNIP, UBALD2, UBB, UBE2B, UBR5, UCP2, UQCR11, USP11, USP16, USP18, USP3, USP47, USP9Y, VAMP2, VPS37B, VSIR, WARS1, WASF2, WHAMM, XAF1, XRN1, YBX3, YME1L1, YPEL5, YWHAB, YWHAQ, YWHAZ, ZBTB10, ZBTB43, ZBTB7A, ZC3H7A, ZC3HAV1, ZCCHC2, ZEB1, ZFP36, ZFP36L2, ZNF292, ZNFX1

Column: mmc2.xlsx-SAVIdataset_CD8-CD8_2
Genes (508): ABHD17A, ACTB, ACTG1, ACTN1, ACTN4, ADAR, AHNAK, AIF1, AKAP9, AKNA, ALYREF, ANAPC16, ANKRD11, ANKRD12, ANKRD13D, ANTKMT, ANXA1, APBA2, APBB1IP, APOBEC3G, APRT, ARAP2, ARHGDIB, ARID1B, ARL4C, ARMH1, ARPC5L, ATF7IP, ATF7IP2, ATG2A, ATP5F1D, ATP5MG, ATP5MK, ATP6V0E2, B2M, B4GALT1, BAX, BCL2, BCL9L, BEX3, BOD1L1, BPTF, BRD1, BRD2, BST2, BTG2, CALM1, CALM3, CAPZB, CCDC85B, CCDC88C, CCL4, CCL5, CCND3, CCNG1, CCR7, CD226, CD247, CD37, CD3D, CD3E, CD52, CD55, CD6, CD69, CD74, CD79A, CD81, CD84, CD8A, CD8B, CD99, CDC42EP3, CDKN2D, CDV3, CEMIP2, CEP350, CEP78, CFL1, CFLAR, CHCHD10, CHD4, CIB1, CLDND1, CLEC2B, CLNS1A, CMC1, CMPK1, CNOT1, CNOT6L, CORO1A, COX6B1, COX7C, CSNK1D, CSNK1G2, CTSC, CUTA, CXCR3, CYBA, DCK, DDHD1, DDX17, DDX24, DDX39B, DDX3Y, DDX60, DIAPH1, DNAJA1, DNAJC1, DNAJC21, DOK2, DRAP1, DUSP2, DUT, DYNC1H1, DYNLL1, DYNLL2, DYRK2, EBPL, EDF1, EEF1G, EEF2, EFHD2, EIF1, EIF2AK2, EIF2S3, EIF3A, EIF3E, EIF3H, EIF4A2, EML4, ENO1, ENSA, EPSTI1, ERGIC3, EVL, EZR, F2R, FAM107B, FAM174C, FAM177A1, FCGR3A, FGFBP2, FKBP1A, FLT3LG, FMNL1, FNBP1, FOS, FTH1, FYN, G3BP2, GABARAPL1, GBP5, GDI2, GIMAP4, GIMAP7, GLS, GNAI2, GNAS, GOLGA4, GOLGB1, GPR183, GPSM3, GRK2, GTF3A, GZMH, GZMK, H1-10, H2AZ1, H3-3A, HBA1, HBA2, HBB, HELZ, HERC5, HIGD2A, HLA-DRA, HLA-DRB1, HMGN1, HNRNPD, HNRNPDL, HNRNPH3, HNRNPUL1, HSD17B11, HSH2D, HSP90AA1, HSPA5, HSPA8, HSPA9, HSPB1, ID2, IDS, IFI27, IFI44, IFI44L, IFI6, IFIT1, IFIT2, IFIT3, IFITM1, IFITM2, IFITM3, IKZF3, IL10RA, IL2RG, IL32, IMPDH2, IRF1, IRF7, IRF9, ISG15, ISG20, ITGA4, ITGAL, JAK1, JCHAIN, JUNB, JUND, KANSL1, KDM5A, KIF2A, KLF2, KLF3, KLRB1, KLRC3, KLRG1, KMT2A, KRAS, LAPTM5, LCK, LCP1, LDHB, LEF1, LGALS3BP, LSM4, LSM5, LTB, LY6E, LYAR, LYZ, MACF1, MAF, MAL, MAP2K2, MAP3K8, MAPKAPK2, MATK, MAZ, MBD2, MBP, MCUB, MECP2, METRNL, MIDN, MIF, MLLT6, MRPL23, MRPS18B, MT-ATP6, MT-ATP8, MT-CO1, MT-CO2, MT-CO3, MT-CYB, MT-ND1, MT-ND3, MT-ND4, MT-ND4L, MT-ND5, MT-ND6, MT2A, MX1, MX2, MXD4, MYBL1, MYC, MYH9, MYL12A, NAP1L1, NBDY, NCOR2, NDFIP1, NDUFA11, NDUFA3, NEDD8, NELL2, NFKB2, NFKBIZ, NHERF1, NHP2, NIBAN1, NINJ1, NIPBL, NKTR, NME1, NME2, NOSIP, NPM1, NPM3, NR4A2, NUCB2, NUCLEOLIN, OASL, OAZ1, OPTN, OXNAD1, P2RY8, PABPC1, PARP9, PASK, PDCD4, PDZD8, PELI1, PFDN2, PFN1, PIK3R1, PIM1, PIM2, PKM, PLAC8, PLEK, PLEKHO1, PLSCR1, PMAIP1, PNN, POLR2A, POLR2E, POMP, PPM1K, PPP1R10, PPP1R12A, PPP1R14B, PPP2R5C, PRDM1, PRPF40A, PRR13, PSME1, PSME2, PSME4, PTGER4, PTPN22, PTPRC, PTPRE, PYHIN1, RAB8B, RANBP2, RASGRP1, RASSF1, RBM25, RBM38, RBM39, RBM8A, REL, RELB, RESF1, RGS10, RHOH, RNASET2, RNF115, RNF166, RNF19A, RNPEPL1, RORA, RPL12, RPL13A, RPL15, RPL18A, RPL23, RPL27A, RPL31, RPL34, RPL36, RPL36A, RPL41, RPL7, RPL8, RPLP0, RPS15, RPS17, RPS25, RPS26, RPS4X, RPS4Y1, RPS5, RSL1D1, RSRC2, RSRP1, RUNX3, S100A11, S100A4, S100A6, S100A8, S100A9, SAMSN1, SAP30BP, SARAF, SATB1, SCAF11, SELENOH, SELENOK, SELL, SEPTIN7, SERF2, SERINC5, SERP1, SF3B1, SFPQ, SH2D1A, SH3BGRL, SH3BGRL3, SH3GLB1, SH3YL1, SHFL, SLA, SLC25A6, SLC2A4RG, SLC38A2, SMC3, SMG1, SNRPD2, SNRPN, SNX3, SOCS3, SP100, SP110, SPINT2, SPOCK2, SQSTM1, SRGN, SRRM2, SRSF5, SRSF7, SSU72, ST13, STAT1, STAT3, STK17A, STMP1, STRAP, SUPT16H, SYAP1, SYNE1, SYNE2, TAGLN2, TATDN1, TAX1BP1, TBCA, TCF25, TGFB1, TGOLN2, THRAP3, TIGIT, TLN1, TMEM123, TMEM230, TMEM238, TMEM243, TMIGD2, TMSB10, TMSB4X, TNFAIP3, TNFRSF1B, TOB1, TOP1, TPI1, TPM4, TPR, TPT1, TRAPPC10, TRAPPC6A, TRIM22, TSC22D3, TSPYL2, TUBA1B, TUBA4A, TUBB4B, TUFM, TXK, TYMP, TYROBP, UBB, UBC, UBE2B, UBE2M, UGP2, UPP1, UQCR11, USF2, USP16, USP36, USP47, VAMP2, VAMP5, VPS13C, VPS4B, XAF1, YIPF5, YPEL3, YWHAB, YY1, ZBTB38, ZBTB7A, ZC3HAV1, ZEB2, ZFAND6, ZFPM1, ZNF292, ZRANB2

Column: mmc2.xlsx-SAVIdataset_Tcell_SubClusters-SAVI_vs_CTRL
Genes (478): AAK1, ABHD17A, ACSL3, ACTG1, ADAR, ADGRE5, AFF1, AHNAK, AIDA, AIF1, AKT2, ANKRD13D, ANKRD44, ANP32B, ANXA1, AP3M2, APBB1IP, APOL6, AQP3, ARAP2, ARID1B, ARID4A, ARID4B, ARID5A, ARID5B, ARL5A, ARRDC2, ARRDC3, ATF7IP, ATF7IP2, ATM, ATRX, AZI2, B2M, BACH2, BATF, BAZ1A, BBX, BCL11B, BCL2L11, BCL9L, BIRC2, BST2, BTG2, BTG3, C11orf58, C1GALT1, C1orf56, CALCOCO2, CALM1, CAPZA1, CAPZA2, CASP10, CAST, CASZ1, CBX4, CCDC85B, CCM2, CCND3, CCNL1, CCR7, CCZ1, CD164, CD2, CD3G, CD4, CD48, CD69, CD7, CD99, CDC42SE1, CDC42SE2, CDKN1B, CELF2, CERS6, CFL2, CFLAR, CHD1, CHMP5, CHMP7, CIRSR, CLDND1, CLEC2B, CMPK2, CMTM8, CNOT1, CNP, COX17, COX7A2, COX7B, CREBZF, CRIP1, CRTC3, CRYBG1, CSRNP1, CXCR4, CYLD, CYTH1, DAPP1, DCK, DDX17, DDX21, DDX3Y, DDX5, DDX60, DDX60L, DENND4A, DGKA, DHX58, DIP2B, DNAJA1, DNAJB1, DNAJB6, DNAJC15, DRAP1, DTX3L, DUSP1, EAPP, ECE1, EEF1A1, EEF1B2, EEIG1, EHD4, EIF1, EIF2A, EIF2AK2, EIF3L, EIF4G2, EIF5, EIF5B, ELF1, ELMO2, EMP3, ENY2, EPB41, EPSTI1, ERAP2, ERH, ETS1, ETV3, ETV6, FAM133B, FAM177A1, FAM241A, FAS, FCMR, FMNL1, FNDC3A, FOS, FURIN, FYB1, GADD45B, GBP1, GBP2, GBP4, GBP5, GIMAP1, GLG1, GNA13, GNAI2, GNLY, GPBP1, GPR155, GPRIN3, GRK5, H1-10, H1-3, H4C3, HAPLN3, HAUS3, HBB, HBS1L, HDGFL3, HELB, HELZ2, HERC5, HERC6, HES4, HIF1A, HIVEP1, HLA-A, HLA-C, HLA-DRA, HMGB2, HP1BP3, HSH2D, HSP90AA1, HSP90AB1, ICAM3, ID2, IER2, IFI16, IFI35, IFI44, IFI44L, IFI6, IFIH1, IFIT1, IFIT2, IFIT3, IFIT5, IFITM1, IFITM3, IL7R, INPP4B, INTS6, IRF3, IRF7, IRF9, ISG15, ISG20, ITGA4, ITPKB, JMJD1C, JUN, JUNB, KDM6A, KDSR, KLF2, KLF3, KLF6, KRAS, LAP3, LCP1, LDHA, LGALS3BP, LGALS8, LRRFIP1, LSM5, LTA, LUC7L3, LY6E, LYSMD2, LYZ, MACF1, MARCHF9, MBP, MGAT4A, MIA3, MIER1, MIS18BP1, MPHOSPH8, MSL3, MT-ATP6, MT-CO1, MT-CO2, MT-CO3, MT-CYB, MT-ND1, MT-ND3, MT-ND4, MT-ND5, MT-ND6, MT2A, MX1, MX2, MYC, MYH9, MYL12A, N4BP1, NAA25, NAMPT, NANS, NAPA, NARF, NBDY, NDUFB6, NDUFV2, NEDD1, NEDD9, NFKB1, NFKBIZ, NME2, NMI, NT5C3A, NUB1, OAS1, OAS2, OAS3, OASL, OSER1, OXNAD1, PAG1, PALM2AKAP2, PARP12, PARP14, PARP9, PBXIP1, PCGF5, PCSK7, PDCD4, PDE4B, PDE4D, PDE7A, PELI1, PFN1, PGAP1, PHACTR2, PHF11, PIK3CA, PIK3IP1, PIK3R1, PIM1, PLSCR1, PMAIP1, PML, PNN, PNPT1, POU2F2, PPA1, PPM1K, PRKCA, PRKRA, PRMT2, PRPF40A, PRRC2C, PSIP1, PSMA2, PSMA3, PSMB8, PSMB9, PTGER4, PTPN1, PTPN2, PTPRC, PURA, RAB11A, RAB21, RAD21, RALA, RANGAP1, RAPGEF6, RASGRP3, RBCK1, RBM17, RBM3, RBX1, RCAN3, RCSD1, RELB, RGS1, RIF1, RIGI, RIPK1, RNF149, RNF213, RORA, RPL12, RPL31, RPL4, RPL5, RPL6, RPLP0, RPS17, RPS6KA5, RSAD2, RWDD1, RYBP, S100A10, S100A8, S100A9, SAMD9, SAMD9L, SAR1A, SARAF, SAT1, SCARB2, SDCBP, SEC61G, SERBP1, SERINC5, SESN3, SHFL, SKAP1, SLC2A3, SLC37A3, SLC71A1, SMAP2, SMCHD1, SNRPA1, SNRPB, SNRPG, SNX9, SOCS3, SOD2, SORL1, SOX4, SP100, SP110, SPATS2L, SPOCK2, SPPL2A, SPTBN1, SREK1IP1, SRGN, SRSF10, SRSF11, SSH2, STAG2, STAT1, STAT2, STAT3, STAU1, STK17A, STK4, STMN3, SUB1, SULF2, SYNJ2, TAF4B, TAP1, TAPBP, TARBP1, TCF7, TCP11L2, TECR, TENT5A, TIPRL, TLE5, TM9SF3, TMC6, TMED2, TMEM123, TMSB10, TMSB4X, TMX1, TNFAIP3, TNFSF10, TNRC6B, TOB1, TOMM5, TOMM7, TP53BP2, TPT1, TRANK1, TRIM22, TRIM25, TRIM38, TSC22D3, TSHZ2, TUBA1A, TUBA1B, TXNIP, TYMP, UBALD2, UBB, UBE2D3, UBE2L6, UBQLN2, UQCR11, UQCRQ, USP15, USP16, USP18, USP9Y, VAMP2, VIM, VPS37B, WARS1, WHAMM, XAF1, XRN1, XRN2, YBX1, YBX3, YPEL3, YWHAB, YWHAZ, ZBP1, ZBTB7A, ZC3H7A, ZC3HAV1, ZCCHC2, ZEB1, ZFP36L2, ZNF267, ZNFX1, ZRANB2

Column: mmc2.xlsx-SAVIdataset_Tcell_SubClusters-SAVI_vs_CTRL_1
Genes (400): AAK1, ACTR3, ADAR, ADGRE5, AFF1, AHNAK, AIDA, ANXA1, AP3M2, APOL6, ARID1B, ARID4A, ARID4B, ARID5A, ARID5B, ARL5A, ARLN, ARPC5, ARRDC2, ARRDC3, ATF7IP, ATF7IP2, ATM, ATP5MF, ATP5MK, ATP6V0E1, ATP6V1F, ATR, ATRX, B2M, BANF1, BATF, BAZ1A, BCAS2, BCL11B, BCL2L11, BST2, BTG2, C6orf62, CALM1, CAPZA1, CAPZA2, CAST, CCDC85B, CCND3, CCR7, CCT2, CCZ1, CD164, CD2, CD3D, CD52, CD69, CD7, CD74, CD99, CDC42SE1, CDC42SE2, CDKN1B, CDKN2D, CELF2, CFL1, CFLAR, CHMP5, CHMP7, CISH, CLDND1, CMPK2, CNP, COPE, COX6C, COX7B, CRYBG1, CXCR4, CYTH1, DAPP1, DCK, DDX17, DDX21, DDX3Y, DDX5, DDX6, DDX60, DENND4A, DHRS3, DNAJB1, DNAJB6, DNAJC15, DRAP1, DTX3L, DUSP1, DYNLT1, ECE1, EEF1A1, EEF1B2, EEIG1, EHD4, EIF2A, EIF2AK2, EIF3L, EIF4A2, ELF1, EML4, ENO1, EPB41, EPSTI1, ERAP2, ETS1, FAM177A1, FAM241A, FAS, FKBP1A, FMNL1, FURIN, FYN, GBP1, GBP2, GBP4, GBP5, GCC2, GIMAP4, GIMAP5, GLRX, GNA13, GNAI2, GNG10, GNL3, GNLY, GPBP1, GPR155, GPR183, GPRIN3, H1-10, H1-3, H4C3, HAPLN3, HBB, HELB, HELZ2, HERC5, HERC6, HIF1A, HIVEP1, HLA-A, HLA-C, HLA-DRA, HMGB1, HMGB2, HMGN2, HP1BP3, HSH2D, HSPA8, HSPE1, ID2, IFI16, IFI44, IFI44L, IFI6, IFIH1, IFIT1, IFIT2, IFIT3, IFIT5, IFITM1, IFITM2, IFITM3, IL32, IL7R, INPP4B, IRF7, IRF9, ISG15, ISG20, ITPKB, JMJD1C, JUN, JUNB, JUND, KDSR, KLF2, KLF3, KLF6, KLHL24, KRAS, LAP3, LDHA, LENG8, LEPROTL1, LGALS3BP, LGALS8, LRRFIP1, LSM5, LTB, LUC7L3, LY6E, LYSMD2, LYZ, MBP, MGAT4A, MIA3, MPHOSPH8, MRPS18B, MSL3, MT-ATP6, MT-CO1, MT-CO3, MT-CYB, MT-ND1, MT-ND3, MT-ND4, MT-ND5, MT2A, MX1, MX2, MYC, MYH9, MYL12A, MYL6, N4BP1, NAMPT, NANS, NAPA, NARF, NBDY, NDUFA13, NDUFB6, NDUFV2, NEDD1, NELL2, NFKB1, NFKBIZ, NINJ1, NKTR, NME2, NMI, NOP10, NT5C3A, NUB1, OAS1, OAS2, OAS3, OASL, OAZ1, OGA, OSER1, PAG1, PARP14, PARP9, PCGF5, PCSK7, PDCD4, PDE4B, PDE4D, PELI1, PER1, PGAP1, PHACTR2, PHF11, PIK3IP1, PIK3R1, PIM1, PIM3, PLAAT4, PLK3, PLSCR1, PMAIP1, PMF1, PNN, PNPT1, PNRC1, PPDPF, PPM1K, PPP1R18, PRELID1, PRKD2, PRMT2, PSMB3, PSMB8, PSMB9, PSME2, PTGER4, PTPN1, PTPN7, RAB11A, RALA, RAPGEF6, RBCK1, RBM17, RBX1, RCAN3, RGS1, RGS10, RIGI, RIPK1, RNF125, RNF139, RNF149, RNF213, RORA, RPL12, RPL4, RPL5, RPL6, RPS26, RPS4Y1, RSAD2, RYBP, S100A8, S100A9, SAMD9, SAMD9L, SAR1A, SARAF, SAT1, SBDS, SC5D, SDCBP, SELENOF, SELENOM, SELL, SERBP1, SF1, SHFL, SLC2A3, SMAP2, SMCHD1, SNX9, SOCS3, SOD1, SORL1, SOX4, SP100, SP110, SPATS2L, SPCS1, SPOCK2, SPPL2A, SPTBN1, SRGN, SSH2, STAG2, STAT1, STAT2, STK4, STMN3, SULF2, TAP1, TAPBP, TBCA, TCF7, TLE5, TMC6, TMED2, TMEM123, TMEM41B, TMSB10, TMSB4X, TMX1, TNFAIP3, TNFAIP8, TNFSF10, TOMM7, TP53BP2, TPI1, TPT1, TRAPPC1, TRAT1, TRIM22, TRIM38, TRMT112, TSC22D3, TSHZ2, TSPYL1, TUBA1A, TXNIP, TYMP, UBALD2, UBB, UBE2D3, UBE2L6, UGP2, UQCR10, UQCR11, UQCRQ, USP18, USP9Y, VAMP2, WDR83OS, XAF1, XRN1, YBX3, YPEL3, YPEL5, ZBTB7A, ZC3H7A, ZC3HAV1, ZCCHC2, ZFP36L2, ZNF101, ZNFX1

Column: mmc2.xlsx-SAVIdataset_Tcell_SubClusters-SAVI_vs_CTRL_2
Genes (522): AAK1, ABHD17A, ADAR, ADGRE5, AFF1, AHNAK, AIDA, AIF1, AKT2, ANKRD11, ANKRD13D, ANKRD44, ANXA1, ANXA2, ANXA2R, AP3M2, APOL6, AQP3, ARF1, ARHGAP15, ARHGDIB, ARHGEF1, ARID1B, ARID4A, ARID4B, ARID5A, ARID5B, ARL4C, ARPC2, ARRDC2, ATF7IP, ATF7IP2, ATG2A, ATP2B1, ATRX, AZI2, B3GNT2, B4GALT1, BACH1, BACH2, BATF, BAZ1A, BCL11B, BCL2L11, BCL6, BCL7C, BCL9L, BIN2, BPTF, BRWD1, BST2, BTG2, BUB3, C11orf58, C16orf54, C1orf56, CALM1, CAPZA2, CAST, CBX4, CCDC85B, CCL5, CCM2, CCND3, CCNL1, CCR7, CCZ1, CD164, CD3G, CD63, CD69, CD7, CD81, CDC14A, CDC42SE1, CDK13, CDKN1B, CDKN2D, CELF2, CEMIP2, CFLAR, CHMP5, CLDND1, CMPK2, CMSS1, CNOT1, CNP, CORO7, COTL1, COX4I1, COX7A2, CRIP1, CRTC3, CRYBG1, CTNNB1, CXCR4, CYTH1, DCK, DDHD1, DDX17, DDX21, DDX3X, DDX5, DDX6, DDX60, DDX60L, DEDD2, DENND4A, DIP2B, DNAJB1, DNAJB6, DNAJB9, DNAJC15, DOK2, DRAP1, DTD1, DTX3L, DUSP1, DUSP2, DYNLT1, DYRK2, ECE1, EEF1A1, EEIG1, EHD4, EIF2AK2, EIF3E, EIF5A, ELF1, ELL2, EML4, EMP3, EPB41, EPSTI1, ERAP2, ETS1, ETV3, FAM177A1, FAS, FKBP11, FKBP8, FLNA, FMNL1, FTH1, FTL, FURIN, FXYD5, FYB1, FYN, GABARAPL1, GABPB1, GATA3, GBP1, GBP2, GBP4, GBP5, GLIPR1, GLRX, GNA13, GNAI2, GNG2, GNL3, GNLY, GPBP1, GPR155, GPR171, GPR174, GPR183, GRB2, GRK2, GSTK1, GZMK, H1-10, H1-3, H2AZ2, H4C3, HAPLN3, HAUS3, HBS1L, HELB, HELZ2, HERC5, HERC6, HERPUD1, HES4, HIF1A, HIVEP1, HLA-DPB1, HLA-DRA, HMGB1, HMGB2, HMGN2, HNRNPA1, HP1BP3, HSH2D, HSPA5, HSPA9, ICAM3, IER2, IFI16, IFI35, IFI44, IFI44L, IFI6, IFIH1, IFIT1, IFIT2, IFIT3, IFIT5, IFITM1, IFITM3, IL2RA, IL6ST, IL7R, INPP4B, IRF7, IRF9, ISCA1, ISG15, ISG20, ITGA4, ITGB1, ITM2A, ITPKB, JMJD1C, JUN, JUNB, JUND, KANSL1, KDM6A, KDSR, KLF13, KLF2, KLF3, KLF6, KLRB1, KRAS, LAP3, LCP1, LDHA, LEF1, LENG8, LEPROTL1, LGALS1, LGALS3BP, LGALS8, LGALS9, LIMS1, LITAF, LPIN1, LSM5, LTA, LUC7L3, LY6E, LYAR, LYSMD2, MACF1, MAD1L1, MAF, MAZ, MBP, MGAT4A, MIA3, MMD, MSL3, MSN, MT-ATP6, MT-CO1, MT-CO2, MT-CO3, MT-CYB, MT-ND1, MT-ND3, MT-ND4, MT-ND5, MT-ND6, MT2A, MTFP1, MTHFD2, MX1, MX2, MXD4, MYADM, MYC, MYH9, MYL12A, MYO1F, N4BP1, NAMPT, NANS, NAPA, NDUFB6, NDUFV2, NEDD1, NEDD9, NELL2, NFKB1, NFKB2, NFKBIZ, NINJ1, NKG7, NKTR, NME2, NMI, NOP10, NOP58, NR3C1, NR4A2, NRBP1, NT5C3A, NUB1, OAS1, OAS2, OAS3, OASL, ODC1, OGA, OPTN, OSER1, P2RY8, PABPN1, PAG1, PALM2AKAP2, PARP12, PARP14, PARP9, PBXIP1, PCGF5, PCNX1, PCSK7, PDCD4, PDE4B, PDK3, PDP1, PEBP1, PELI1, PER1, PGAP1, PHF11, PIK3R1, PIM1, PIM3, PLEKHO1, PLK3, PLSCR1, PMAIP1, PML, PNISR, PNN, PNPT1, POLR2J3, POU2F2, PPA1, PPDPF, PPM1K, PPP1R12A, PPP1R7, PRDX4, PRKCB, PSMB8, PTGER4, PTPN1, PTPN7, PTPRC, RAPGEF6, RASGRP3, RBCK1, RBM17, RBM3, RBM38, RCAN3, RESF1, RGCC, RGS1, RGS10, RHBDD2, RHEBL1, RHOG, RIGI, RILPL2, RIPK1, RNASEK, RNF125, RNF145, RNF149, RNF166, RNF19A, RNPEPL1, RORA, RPL12, RPL31, RPL36, RPLP0, RPS17, RPS4Y1, RSAD2, RSRP1, RUNX3, RWDD1, RYBP, S100A10, S100A11, S100A4, S100A6, S100A8, S100A9, S1PR1, SAMD9, SAMD9L, SAR1A, SARAF, SAT1, SATB1, SDCBP, SELENOM, SELL, SEPTIN7, SEPTIN9, SERBP1, SF1, SFXN1, SH3BGRL3, SHFL, SKAP1, SLC2A3, SLC2A4RG, SLC71A1, SMAP2, SNRK, SNRPE, SNX9, SOCS3, SOD1, SORL1, SP100, SP110, SPATS2L, SPINT2, SPOCK2, SPPL2A, SPTAN1, SRGN, SRSF7, SSH2, STAG2, STARD7, STAT1, STK10, STK4, STX11, SULF2, SYAP1, TAF4B, TAP1, TAPBP, TCF7, TECR, TERF2IP, TGFB1, TGOLN2, TIMM13, TIMP1, TIPRL, TLE5, TLN1, TMC6, TMEM123, TMSB10, TMSB4X, TNFAIP3, TNFAIP8, TNFRSF1B, TNFRSF25, TNFSF10, TNIP2, TNRC6B, TP53BP2, TPT1, TRAFD1, TRANK1, TRIM22, TRIM25, TRIM26, TSC22D3, TSPO, TSPYL1, TUBA1A, TUBA4A, TXNIP, UBB, UBE2D3, UBE2L6, UGP2, UQCRQ, USP18, USP36, USP9Y, VAMP2, VIM, WARS1, WHAMM, WNK1, XAF1, XRN1, YBX3, YPEL3, YPEL5, YWHAB, YWHAZ, ZBP1, ZBTB1, ZBTB10, ZBTB7A, ZC3H7A, ZC3HAV1, ZCCHC2, ZEB1, ZFP36, ZFP36L2, ZNF292, ZNF394, ZNFX1

Column: mmc2.xlsx-SAVIdataset_Tcell_SubClusters-SAVI_vs_CTRL_3
Genes (426): AAK1, ABHD17A, ACTN4, ADGRE5, ADH5, AHNAK, AIF1, AKNA, ANKRD11, ANKRD13D, ANP32A, ANP32E, ANXA1, APOL3, APPL1, AQP3, ARF1, ARFGAP3, ARHGAP15, ARHGAP4, ARID1B, ARID4A, ARID5A, ARID5B, ARL14EP, ARL4C, ARPC1B, ARPC3, ATF7IP2, ATG2A, ATM, ATP5MJ, ATRX, BATF, BCL11B, BCL2L11, BCL7C, BIN2, BIRC2, BTG2, C12orf75, C16orf54, CALM1, CANX, CAPNS1, CAPZA2, CASK, CCDC107, CCL5, CCR6, CCR7, CD226, CD3G, CD4, CD40LG, CD48, CD63, CD7, CD81, CD82, CDC14A, CDC42SE1, CDKN1B, CDKN2D, CELF2, CERK, CFAP97, CLDND1, CLIC1, CMPK2, CNOT1, CORO7, COX4I1, CREBZF, CRIP1, CRYBG1, CST7, CTDNEP1, CTDSP2, CTSC, CYBA, DAPP1, DDHD1, DDX17, DDX21, DDX5, DDX60, DHRS7, DNAJB1, DNAJB6, DOCK10, DPP4, DRAP1, DUS1L, DYNLT1, DYRK2, ECE1, EEF1A1, EEF1B2, EEF1D, EIF2A, EIF2AK2, EIF3E, ELL2, EMB, EML4, EMP3, EPB41, EPSTI1, ERN1, ETV3, FAS, FKBP11, FLNA, FMNL1, FTH1, FTL, GABARAPL1, GABPB1, GATA3, GBP4, GIMAP1, GIMAP7, GLIPR1, GMFG, GNA13, GNAI2, GNLY, GPR65, GPX4, GRK2, GRK5, GSTK1, GSTP1, GZMA, GZMK, H1-10, H4C3, HEBP2, HELZ2, HERC5, HERC6, HES4, HLA-E, HLA-F, HMGB1, HMGB2, HMGN2, HNRNPA1, HNRNPUL1, HOPX, HP1BP3, HSH2D, HSP90B1, HSPA9, ICAM3, IER2, IER5, IFI44, IFI44L, IFI6, IFIH1, IFIT1, IFIT2, IFIT3, IFIT5, IFITM1, IFITM3, IFNGR2, IL32, IL7R, INPP4B, IRF3, IRF7, IRF9, ISG15, ISG20, ITGA4, ITGAL, ITGB1, JAK1, JUNB, JUND, KANSL1, KIF2A, KLF13, KLF2, KLF3, KLF6, KLRB1, KLRG1, KMT2A, KRTCAP2, LAP3, LCP1, LEF1, LGALS1, LGALS3, LGALS3BP, LIMD2, LIMS1, LTA, LUC7L3, LY6E, LYAR, MACF1, MAF, MAN2B1, MAP2K2, MAPKAPK2, MARCHF9, MAZ, MBD2, MBP, MDFIC, MFNG, MGAT4A, MGST3, MIA3, MSL1, MSN, MT-ATP6, MT-CO1, MT-CO2, MT-CO3, MT-CYB, MT-ND1, MT-ND2, MT-ND3, MT-ND4, MT-ND4L, MT-ND5, MT-ND6, MT2A, MX1, MXD4, MYBL1, MYC, MYH9, MYO1F, NACA, NAMPT, NANS, NAP1L1, NEDD9, NFKBIZ, NIBAN1, NIPBL, NKTR, NME3, NSG1, NT5C3A, NUCLEOLIN, OAS1, OAS2, OAS3, OASL, OGT, OPTN, ORMDL1, PABPN1, PAG1, PARP14, PAXX, PBXIP1, PCGF5, PDE3B, PELI1, PER1, PGAP1, PHB2, PIK3R1, PLEKHO1, PLSCR1, PMAIP1, PNISR, PNN, PNPT1, PNRC1, POU2F2, PPDPF, PPP1CC, PPP1R12A, PPP1R14B, PPP1R7, PRDX2, PRKCB, PRMT2, PSIP1, PSMA3, PTPN4, PTPRC, PURA, RBIS, RBL2, RCAN3, RCSD1, RESF1, RGS1, RGS10, RHEBL1, RIPK1, RNASEK, RNF149, RNF166, RNPEPL1, RORA, RPL12, RPL13A, RPL21, RPL23, RPL27A, RPL31, RPL32, RPL34, RPL35A, RPL36, RPL36A, RPL37A, RPL38, RPL41, RPL5, RPL6, RPL7, RPL7A, RPS17, RPS18, RPS20, RPS26, RPS27, RPS29, RPS6, RPS6KA3, RSAD2, RSF1, RSRP1, RUNX3, RWDD1, S100A10, S100A11, S100A4, S100A6, S100A8, S1PR1, SAR1A, SARAF, SAT1, SDCBP, SDHA, SEC11C, SELL, SEPTIN7, SEPTIN9, SF1, SF3B1, SH3BGRL3, SHFL, SKAP1, SKIL, SLC2A4RG, SLC4A7, SMAP1, SNRK, SNRNP70, SORL1, SPATS2L, SPCS2, SPOCK2, SPSB3, SPTAN1, SRGN, SRSF7, SSH2, STK10, STK4, STMN3, SUN2, SYNE1, SYNRG, SYTL1, TCF7, TECR, TERF2IP, TGFB1, TLE5, TLN1, TMBIM4, TMC6, TMEM123, TMEM238, TMSB10, TNFRSF1B, TNFRSF25, TNFSF12, TP53BP2, TPT1, TRADD, TSPO, TUBA1A, TUBA1B, TXNIP, UBE2D3, UBE2M, USP18, UTRN, VIM, VPS13C, WARS1, WAS, WIPF1, WNK1, XAF1, YBX1, YBX3, YPEL3, YWHAB, YY1, ZBTB7A, ZC3HAV1, ZCCHC2, ZFP36L2, ZNF292, ZNF394, ZNF652, ZNFX1, ZRANB2

Column: mmc2.xlsx-SAVIdataset_Tcell_SubClusters-SAVI_vs_CTRL_4
Genes (417): AAK1, ABHD17A, ACAP1, ACTG1, ACTN4, ADAR, ADD3, AFF1, AHNAK, AIF1, ANKRD11, ANKRD13D, ANKRD44, ANXA1, ANXA2, APBB1IP, APOL6, AQP3, ARHGAP15, ARID1B, ARID5A, ARL4C, ATF7IP, ATF7IP2, ATG2A, ATP2B1, ATP2B4, ATP5MJ, ATP8B2, ATRX, B3GNT2, BACH1, BCL11B, BCL2L11, BCL6, BCL9L, BIN2, BRCA2, BST2, BTG2, C12orf75, CA5B, CALM1, CAPNS1, CCDC167, CCDC88C, CCL3, CCM2, CCR7, CD164, CD226, CD38, CD4, CD63, CD7, CD81, CDC14A, CDK13, CDK17, CDKN1B, CDKN2D, CELF2, CEP350, CFAP97, CHI3L2, CLDND1, CMPK2, CNP, COMMD7, COTL1, COX5A, COX7A2, CREBZF, CREM, CRIP1, CRYBG1, CSGALNACT1, CST7, CTLA4, CTSC, CXCR4, CYFIP2, DAPP1, DDX17, DDX5, DDX60, DGKZ, DIAPH1, DNAJB1, DNAJB6, DOCK2, DPP7, DRAP1, DTX3L, DUS1L, DUSP2, DYRK2, ECE1, EEF1A1, EEF1B2, EHD1, EHD4, EIF2AK2, EIF3E, EIF4B, ELF1, EMP3, EPB41, EPS15, EPSTI1, ETS1, FAM89B, FAS, FLNA, FMNL1, FRMD4B, GABARAPL1, GABPB1, GATA3, GBP1, GBP4, GLG1, GLIPR1, GLIPR2, GNAI2, GNAS, GP1BB, GPBP1, GRK2, GZMA, H1-3, H3-3B, H4C3, HAUS3, HBB, HEBP2, HELB, HELZ2, HERC5, HERC6, HERPUD1, HIF1A, HLA-DPA1, HLA-DPB1, HLA-DRA, HLA-DRB1, HLA-F, HNRNPA1, HOPX, HP1BP3, HSH2D, HSP90B1, HSPA9, ICAM3, ID2, IER2, IFI16, IFI27, IFI35, IFI44, IFI44L, IFI6, IFIH1, IFIT1, IFIT2, IFIT3, IFIT5, IFITM1, IFITM3, IL6R, IL6ST, IL7R, INPP4B, IRAG2, IRF7, IRF9, ISG15, ISG20, ITGAL, ITGB1, JUNB, JUND, KANSL1, KDM6A, KIF2A, KLF13, KLF2, KLF3, KLRB1, LAP3, LAX1, LCP1, LGALS3, LGALS3BP, LGALS9, LITAF, LMNA, LSP1, LTA, LUC7L3, LY6E, LYAR, MACF1, MAP2K2, MAP3K8, MARCHF9, MAZ, MBD2, MBP, MDFIC, MGAT4A, MIA3, MIDN, MOV10, MSN, MT-ATP6, MT-CO1, MT-CO2, MT-CO3, MT-CYB, MT-ND1, MT-ND3, MT-ND4, MT-ND5, MT-ND6, MT2A, MX1, MX2, MXD4, MYADM, MYC, MYH9, MYL12A, MYO1F, N4BP1, NAMPT, NAPA, NCK2, NCOR1, NDUFV2, NEDD1, NEDD9, NFKBIZ, NHERF1, NIBAN1, NKG7, NMI, NR4A2, NT5C3A, NUCLEOLIN, OAS1, OAS2, OAS3, OASL, PABPN1, PAG1, PALM2AKAP2, PARP12, PARP14, PARP9, PASK, PBXIP1, PCNX1, PCSK7, PDE7A, PEBP1, PELI1, PGAP1, PHB2, PHF11, PIM3, PIP4K2A, PLAC8, PLEC, PLEKHO1, PLSCR1, PMAIP1, PML, PNN, PNPT1, PNRC1, POU2F2, PPBP, PPM1K, PPP1CC, PPP1R12A, PPP1R14B, PRKCB, PRKD2, PSMA4, PTEN, PTPRC, PURA, RBL2, RBM25, RCAN3, RCSD1, REC8, RESF1, RGCC, RGS1, RHEBL1, RIGI, RIPK1, RNF149, RNF166, RNF19A, RNPEPL1, RORA, RPL12, RPL13A, RPL27A, RPL31, RPL34, RPL36, RPL36A, RPL5, RPL7, RPL7A, RPS17, RPS4Y1, RPS6KA3, RSAD2, RSRP1, RYBP, S100A10, S100A4, S100A8, S100A9, S1PR1, SAMD9, SAMD9L, SAR1A, SARAF, SAT1, SATB1, SELENOW, SELL, SEMA4D, SESN3, SF1, SFXN1, SH3BGRL3, SH3BP5, SHFL, SKAP1, SLC2A4RG, SLC71A1, SLC7A5, SNX9, SORL1, SP100, SP110, SPATS2L, SPTAN1, SRGN, STAT1, STAT2, STK10, STK17A, STK4, STX11, SUB1, SULF2, SUN2, TAF10, TGFB1, TIGIT, TIPARP, TLE5, TLN1, TMEM123, TMEM238, TMSB10, TMSB4X, TMX4, TNFRSF1B, TNRC6B, TPP2, TPT1, TRA2B, TRAFD1, TRIM22, TRIM25, TSC22D3, TSPO, TTC39C, TUBA1B, TXNIP, TYMP, UBB, UBE2D3, UBE2M, USP18, VAMP2, VIM, WARS1, WNK1, XAF1, YBX3, YPEL2, YPEL3, YWHAB, YWHAZ, ZBP1, ZBTB1, ZBTB10, ZBTB32, ZBTB38, ZBTB7A, ZC3H7A, ZC3HAV1, ZCCHC2, ZFP36L2, ZNF281, ZNF652, ZNFX1

Column: mmc2.xlsx-SAVIdataset_Tcell_SubClusters-SAVI_vs_CTRL_5
Genes (421): AAK1, ABCA1, ADAR, ADGRE5, AFF1, AIDA, AKT2, ANKRD11, ANKRD12, ANKRD44, APBB1IP, APOL6, ARID1B, ARID4B, ARID5A, ARL4C, ARL6IP5, ARRDC3, ATF7IP2, ATM, ATP6V0E1, ATP6V1F, ATRX, AZI2, B2M, B3GNT2, BACH2, BATF, BAZ1A, BBX, BCL11B, BCL2L11, BCL9L, BICDL1, BPTF, BST2, BTG3, C11orf58, C1GALT1, CALCOCO2, CALM1, CAPZA1, CAPZA2, CARD19, CAST, CBLB, CBX4, CCDC85B, CCND3, CCNL1, CCR7, CCZ1, CD164, CD3G, CD69, CD7, CD8A, CD99, CDC42SE2, CELF2, CFL1, CFL2, CFLAR, CHCHD2, CHMP5, CHMP7, CISH, CLEC2B, CLIC1, CMPK2, CNP, COX5A, COX6B1, COX7A2, COX7B, CREBZF, CRYBG1, CTPS1, CTSW, CXCR4, CYLD, DCK, DDX17, DDX21, DDX3Y, DDX60, DENND4A, DGKA, DHX58, DNAJA1, DNAJB1, DNAJB6, DNAJC15, DRAP1, DTX3L, DUSP2, ECE1, EEIG1, EHD4, EIF2A, EIF2AK2, EIF4A2, EIF5, ELF1, ELL2, ENO1, EPB41, EPSTI1, ETS1, ETV3, FAM133B, FAS, FCMR, FGD3, FKBP1A, FMNL1, FNBP1, FNBP4, FOS, FURIN, FYB1, G3BP2, GABARAPL1, GBP1, GBP2, GBP4, GBP5, GIMAP1, GNA13, GNAI2, GNG2, GNLY, GPBP1, GPR155, GPRIN3, GTF3A, H1-10, H1-3, H4C3, HAPLN3, HAUS3, HBB, HBS1L, HDGFL3, HELB, HELZ2, HERC5, HERC6, HIF1A, HIVEP1, HLA-A, HLA-B, HLA-C, HLA-DRA, HMGB2, HP1BP3, HSH2D, HSP90AA1, ID2, IER2, IFI16, IFI35, IFI44, IFI44L, IFI6, IFIH1, IFIT1, IFIT2, IFIT3, IFIT5, IFITM1, IFITM2, IFITM3, IL7R, IRF7, IRF9, ISG15, ISG20, ITPKB, JMJD1C, JUNB, KDM6A, KIF2A, KLF2, KLF3, KLF6, KLF9, KLRK1, KMT2E, KRAS, LAP3, LCP1, LDHA, LGALS3BP, LRRFIP1, LSM5, LTA, LTB, LUC7L3, LY6E, LYSMD2, LYZ, MBP, MGAT4A, MIA3, MIER1, MMD, MPHOSPH8, MSL3, MT-ATP6, MT-CO1, MT-CYB, MT-ND1, MT-ND3, MT-ND4, MT-ND6, MT2A, MX1, MX2, MYC, MYH9, MYL12A, MYL6, N4BP1, NAMPT, NAPA, NARF, NBDY, NDUFA13, NDUFV2, NEDD1, NFKB1, NFKBIZ, NME2, NMI, NPDC1, NRBP1, NSD3, NT5C3A, NUB1, NUCB2, OAS1, OAS2, OAS3, OASL, OTULINL, OXNAD1, PARP12, PARP14, PARP9, PCGF5, PDCD4, PDE4B, PDE4D, PDE7A, PELI1, PGAP1, PHACTR2, PHF11, PIK3IP1, PIK3R1, PIM1, PLSCR1, PMAIP1, PML, PNN, PNPT1, PPBP, PPM1K, PPP1R15A, PPP1R18, PRELID1, PRKD2, PRMT2, PRPF40A, PRRC2C, PSIP1, PSMA2, PSMA3, PSMB8, PSMB9, PSME2, PTGER2, PTGER4, PTPN1, PTPRC, PURA, RAB11A, RALA, RBL2, RBM17, RBM3, RBX1, RCAN3, RESF1, RGS1, RHEBL1, RIGI, RIPK1, RNF149, RNF213, RPL12, RPL28, RPL36AL, RPL4, RPL5, RPL6, RPL8, RPLP0, RPS26, RPS29, RSAD2, S100A4, S100A8, S100A9, S100B, SAMD9, SAMD9L, SAR1A, SARAF, SAT1, SELL, SEMA4D, SH3BGRL3, SHFL, SKAP1, SLC71A1, SMAP2, SMCHD1, SNRPB, SNX9, SOCS1, SOCS3, SOD2, SORL1, SP100, SP110, SPATS2L, SPINT2, SPOCK2, SPPL2A, SRGN, SRSF10, SRSF11, STAG2, STAT1, STAT2, STAT3, STK10, STK4, STMN3, SUB1, SYNE2, SYNJ2, TAF4B, TAP1, TAPBP, TBCA, TCF7, TECR, TENT5A, TGOLN2, TIPARP, TIPRL, TMC6, TMEM123, TMSB10, TNFAIP3, TNFSF10, TNRC6B, TOMM5, TOMM7, TOPORS, TPI1, TPT1, TRANK1, TRIM22, TRIM25, TRIM38, TRMT112, TSC22D3, TUBA1A, TXNIP, TYMP, UBALD2, UBB, UBC, UBE2D3, UBE2L6, UBTF, UPP1, UQCR11, USP11, USP15, USP18, USP9Y, VAMP2, VAMP5, VIM, VPS37B, WARS1, WHAMM, XAF1, XBP1, XRN1, YBX3, YPEL2, YPEL3, YWHAB, ZBP1, ZBTB10, ZBTB7A, ZC3H7A, ZC3HAV1, ZCCHC2, ZEB1, ZFP36, ZFP36L2, ZNF101, ZNFX1, ZRANB2
